Source: Rummagene, which extracts columns of genes from supplementary tables. Genes are given as human symbols even where the study used another organism, and not in the table's order.

Genes (30): ARRB1 BDNF BMP2 BMP4 CAT CAV1 CDH2 CDH5 COL1A1 COL1A2 COL3A1 CRK CSF2 DLG4 EGF FYN HSPG2 IGF1 ITGA2B KDR KRAS NFKBIA PECAM1 PRKCA RUNX2 SOX2 SPP1 TJP1 VEGFA WNT3A
Column: 12890_2023_Article_2678.nxml--Gene_Symbol
Caption: Based on the 16**4**  The degree value of gene in the network analysisVEGFAEGFKRASPECAM1KDRCAV1FYNBDNFDLG4COL1A1IGF1CDH2SOX2BMP4CDH5ITGA2BTJP1SPP1BMP2COL1A2RUNX2WNT3ACRKCSF2COL3A1NFKBIACATPRKCAARRB1HSPG2

Paper: PMC10552267
